Gene lists read by software from the paper's tables and supplementary files (Rummagene). Names were converted to human gene symbols, whatever the organism studied; row order is not kept.

Genes (1000): AACS ABI3 ABR ACOT7 ACOX2 ACSF3 ACTA2 ACTN1 ACVRL1 ADAM33 ADAMTS10 ADAMTS5 ADAMTSL2 ADAMTSL3 ADCY5 ADCY7 ADGRA2 ADGRE5 ADGRF5 ADGRG1 ADORA2A ADORA3 AEBP1 AFAP1L1 AFF3 AHNAK2 AIF1L AJM1 AK1 ALCAM ALDH3A1 ALPL AMPD2 ANKDD1B ANKRD13B ANKRD13D ANO1 AP1G2 AP1S1 APCDD1 APLNR APOB APOBEC3C APOD APOL2 APOL3 AQP1 AQP3 ARAP3 ARHGAP22 ARHGDIG ARHGEF2 ARHGEF25 ARHGEF26 ARHGEF35 ARHGEF5 ARL10 ARL11 ARL5C ARL6IP4 ARMC9 ARPIN ARPIN-AP3S2 ARRB1 ARSJ ART3 ASPN ATP2A3 AXL AZIN2 B3GALT5 B3GNT7 B3GNT9 BACE1 BAHD1 BANP BCAM BCAR1 BCL2 BCS1L BEST4 BFSP1 BICC1 BID BMP4 BOC BPI BRAT1 BRSK1 BTC C10orf105 C10orf62 C11orf52 C11orf86 C14orf132 C1R C1orf198 C2CD2 C2orf81 C4B C4B_2 C5AR2 C5orf46 C6orf132 CA9 CABLES1 CACHD1 CACNA1C CACNB3 CALHM2 CALML4 CAMK1 CAMKK2 CANT1 CAPN5 CARD10 CARMIL1 CASP2 CATSPERQ CBX5 CCDC102A CCDC106 CCDC12 CCDC146 CCDC17 CCDC33 CCDC42 CCDC57 CCIN CCL26 CCM2L CD200 CD276 CD320 CD34 CD44 CD68 CD82 CD9 CDA CDC25B CDH11 CDK10 CDK2AP1 CDK9 CDO1 CDRT4 CELSR2 CELSR3 CENPB CENPP CENPS-CORT CEP170B CEP72 CERCAM CERS4 CERS6 CES1 CFB CFLAR CHADL CHD9 CHMP6 CHRDL2 CHRFAM7A CHST15 CHTF18 CIMAP1C CLDN11 CLDN15 CLDN7 CLIC3 CLIP3 CLMN CLMP CLU CMBL CMIP CMKLR1 CMTM3 CNIH2 COL12A1 COL14A1 COL15A1 COL16A1 COL1A1 COL21A1 COL23A1 COL27A1 COL4A3 COL4A4 COL5A1 COL6A2 COL6A3 COL8A1 COLEC11 COLGALT2 CORO2B COX4I2 COXFA4L2 CPA1 CPEB1 CPNE2 CPXM2 CRABP2 CREB3L1 CRYAA CSF1 CSF3 CSGALNACT1 CSK CSRP1 CST3 CST6 CTSZ CTTNBP2 CTXN1 CX3CL1 CXCL12 CXCL16 CXCL9 CXCR5 CYB561D1 CYB561D2 CYGB CYP4X1 CYP8B1 CYS1 DAB2IP DAW1 DBN1 DDAH1 DDR1 DDRGK1 DEF6 DEFB124 DENND2A DENND2B DGKA DGKQ DHRS4L2 DIRAS3 DIS3L2 DKK3 DMKN DNMT3B DOC2B DOCK6 DOK4 DOK5 DPT DPYSL3 DTX2 DTX4 DUSP15 DVL1 DVL3 DZIP1 E2F4 EBF2 ECE1 ECM1 EDIL3 EDNRA EFNA3 EFS EGFLAM EHD1 EHD2 EHF EIF3C ELMO1 ELN EMID1 EMILIN1 EMILIN3 EML1 ENDOU ENG ENO4 ENPP7 EPB41L1 EPHB3 EPHX1 EPOP EPS8L2 ERGIC1 ERVMER34-1 EVA1B EVC EVC2 EXOC3 EXOC3L1 EXOC6 EXOSC4 EZH1 F10 F2R F2RL1 FABP6 FAIM2 FAM151A FAM171A1 FAM180A FAM180B FBLN1 FBLN2 FBLN5 FBN1 FBXL6 FBXO24 FBXO6 FCGRT FDX2 FERMT3 FGD2 FGD4 FGF14 FGFR1 FHL3 FIBIN FKBP10 FKBP11 FKRP FLI1 FLOT2 FLRT2 FLT4 FLVCR2 FMNL3 FMO1 FMOD FNDC8 FOXC1 FOXC2 FOXJ1 FREM1 FRK FRMD4B FRMD8 FRS3 FRZB FSCN1 FSD1L FST FXYD1 FXYD2 FXYD3 FXYD4 FXYD5 GAL3ST4 GALNT15 GAREM2 GARNL3 GAS7 GATAD2A GFOD1 GGT1 GIT1 GJA4 GJB2 GJC2 GLIPR2 GLT8D2 GMIP GNA14 GNB1 GNB3 GNG8 GNGT2 GPAA1 GPATCH1 GPBAR1 GPER1 GPNMB GPR153 GPR162 GPR20 GPR68 GPS1 GRAPL GRIFIN GRIK4 GRK6 GSDMD GSN GSR GSTM5 HAAO HAPLN3 HAS2 HAUS3 HDAC7 HEYL HHIPL1 HID1 HMGCLL1 HNMT HOGA1 HPN HR HS3ST1 HS6ST1 HSPB9 HSPBP1 HTRA1 HTRA3 IDUA IFITM10 IGDCC4 IGFBP2 IKBKE IKZF4 IL12A IL16 IL17RD IL4I1 IL6 INF2 INHBA INMT INPP5D INPP5K IQCE IRAG1 IRF6 IRX2 ISLR ITGA10 ITGA3 ITGA5 ITGB3 ITIH4 ITPA JRK KANK2 KAT2A KAZN KCNA5 KCNE1 KCNE3 KCNIP1 KCNJ12 KCNJ18 KCNN3 KCNQ4 KCNS3 KCNT2 KCTD14 KHDC1 KIAA0753 KIAA0930 KIAA1191 KIAA1217 KIAA1671 KIAA1755 KIF7 KIRREL1 KLC2 KRTCAP2 KSR1 KXD1 L3MBTL1 LAMB1 LAMB3 LASP1NB LCAT LCP2 LEFTY2 LFNG LGI4 LIMD1 LIMK1 LIMK2 LIMS2 LKAAEAR1 LLGL1 LOX LOXL2 LPAR1 LRATD1 LRCH4 LRFN5 LRRC34 LRRC74A LRRC75B LRRFIP2 LRRN2 LRRN4CL LSM11 LSM4 LSP1 LTBR LTC4S LTF LXN LY6E LYAR LYPD2 LYVE1 MAB21L1 MAB21L4 MACROH2A2 MAD1L1 MAGEF1 MALL MAMDC2 MAN2A2 MAP1S MAP2K2 MARCKSL1 MARK2 MARK4 MC1R MEDAG MEOX1 MESP1 METTL27 MFAP2 MFAP4 MFSD12 MICAL2 MIER2 MKNK1 MLLT1 MLXIP MMP2 MMP23B MN1 MOB2 MOCOS MPDU1 MPST MRC2 MRGPRF MRPL43 MSC MST1 MTA1 MUSTN1 MVB12B MXD4 MXRA8 MYCN MYL4 MYL7 MYMK MYO7A MYOC MYOG MZB1 NADK NAT14 NBEA NCKIPSD NDST1 NECTIN1 NEK6 NEURL1B NEURL3 NFATC1 NFIX NGF NHLRC4 NIBAN2 NKX6-3 NLRP1 NMB NMNAT2 NNMT NOL4L NOL9 NOS3 NOTCH1 NOTCH4 NPEPL1 NPIPB9 NPLOC4 NPPC NR2F6 NTF3 NTRK1 NUP210L NXPH3 NXPH4 NYNRIN OAF OCIAD2 OLFML2A OLFML3 OPN4 OPRL1 OSBPL5 OSBPL7 OSR2 P3H4 PACSIN2 PALD1 PALM2AKAP2 PAMR1 PAQR7 PARP10 PAXX PCDH12 PDE4DIP PDE5A PDGFRA PDGFRB PDIA2 PDLIM1 PDLIM2 PDLIM4 PDLIM7 PECAM1 PFKFB4 PFKL PGF PHF19 PHKG1 PHLDA3 PIAS4 PIEZO1 PIGQ PINLYP PIP5K1C PISD PKN1 PKNOX2 PLA2G5 PLA2R1 PLAT PLCB3 PLCD1 PLCE1 PLEKHA6 PLEKHG3 PLEKHG5 PLEKHJ1 PLEKHO2 PLOD1 PLSCR2 PLXDC1 PLXNA1 PLXNA2 PMEPA1 PNMA8A PNMA8B PODN POLDIP3 POLN POLR2D POLRMT PON3 PPP1R16B PPP1R18 PPP1R9B PRAM1 PRCD PRDM11 PRDM8 PRDX5 PRELP PRICKLE4 PRKAG3 PRKAR1B PRKCH PROCR PRR29 PRR5L PRSS23 PRTFDC1 PSCA PSORS1C2 PSTPIP1 PSTPIP2 PTGER3 PTGIR PTGIS PTGS1 PTH1R PTK2 PTPN6 PTPRE PTPRJ PXDN PXN PXYLP1 RAB36 RAB3D RAB3IL1 RABL2B RAD51D RAMP2 RAPGEF1 RAPSN RARA RARG RARRES1 RASA4 RASA4B RASL11B RASSF2 RASSF5 RBP1 RCSD1 REEP1 RELT REM1 RFNG RGS11 RGS12 RGS19 RGS3 RHBDF2 RIN3 RINL RNF112 RNF113B RNF123 RNF215 RNF25 ROBO1 ROGDI RORA RPP25 RPS6KL1 RPUSD1 RSPH14 RSPH6A RTN4R RUNX2 S100A14 S100A16 S100A3 S100A4 S1PR2 SALL1 SAMD15 SAXO5 SCARB1 SCARF2 SCNN1A SCUBE3 SCX SDSL SELENON SELENOO SELPLG SEMA4B SEMA4C SEPTIN4 SEPTIN5 SEPTIN8 SEPTIN9 SERPINE1 SERPINF1 SERTAD4 SF3A2 SFXN5 SH2D2A SH2D3C SH2D4B SH2D7 SH3BP2 SH3GLB2 SH3PXD2B SH3TC1 SHANK3 SHCBP1 SHF SHISA5 SHISAL1 SIRPA SIX2 SLC14A2 SLC16A3 SLC16A5 SLC1A7 SLC22A11 SLC23A1 SLC25A45 SLC26A9 SLC27A3 SLC28A3 SLC2A10 SLC2A2 SLC35G1 SLC39A3 SLC41A3 SLC44A2 SLC45A3 SLC45A4 SLC48A1 SLC52A2 SLC6A1 SLC6A9 SLC7A7 SLCO2B1 SLFN13 SLFNL1 SLIT2 SMAD3 SMAD6 SMAD7 SMG6 SMIM1 SNAPC4 SNCAIP SNED1 SNTB1 SORBS3 SOX30 SOX9 SPACDR SPATA20 SPEF1 SPON2 SPPL3 SPRY4 SPTB SRC SRGAP2B SRM SSC5D SSH1 ST3GAL2 ST3GAL4 ST6GALNAC6 ST8SIA2 STAB1 STAP2 STEAP3 STK24 STK3 STK36 STON1 STON1-GTF2A1L STON2 STRN4 STX1A SUSD1 SUSD2 SV2B SVEP1 SYDE1 SYNE3 SYNJ2 SYTL2 TAC4 TACC2 TAGLN TAOK2 TAS1R1 TBC1D1 TBC1D10A TBC1D16 TBC1D22A TBC1D9B TBX2 TBX20 TBXA2R TCEA2 TCEA3 TCF21 TCOF1 TCTN2 TET3 TGFB1 TGFBI TGM2 THBS2 THNSL2 TIE1 TIMP3 TIMP4 TJAP1 TJP1 TLE2 TLL2 TLR5 TM4SF4 TMCC2 TMCC3 TMED3 TMED8 TMEM125 TMEM139 TMEM14C TMEM154 TMEM176A TMEM176B TMEM178B TMEM184A TMEM229B TMEM233 TMEM25 TMEM268 TMEM37 TMEM72 TMEM92 TMIE TMIGD3 TNFSF12 TNFSF12-TNFSF13 TNFSF13B TNIP1 TNIP2 TNNC2 TNNI1 TNXB TPBG TPD52L1 TPPP3 TPST2 TRAF3IP2 TRAF3IP3 TRAF4 TRAF5 TRAF7 TRAK1 TRAM2 TRAPPC14 TRIM34 TRIM46 TRMT112 TRPV2 TSC22D4 TSHZ2 TSHZ3 TSKS TSNARE1 TSPAN1 TSPOAP1 TST TTC36 TTC39A TTC7B TTLL9 TTYH1 TUBA1C TUBB3 TXNDC17 UBTF UBXN6 UCK1 UCN2 UNC119B UNC5B UNC5C UPB1 UPK3A UXS1 VAMP5 VAMP8 VASH1 VAV3 VGLL4 VILL VSTM5 VWA1 WDR5 WDR73 WFIKKN2 WHR1 WIPF1 WNT5B WWP2 XRCC1 XRCC3 ZBTB40 ZBTB42 ZC3H12D ZCCHC3 ZDHHC1 ZDHHC21 ZFP82 ZFTA ZFYVE21 ZFYVE28 ZKSCAN7 ZMIZ2 ZMYND15 ZMYND19 ZNF142 ZNF205 ZNF217 ZNF282 ZNF316 ZNF385A ZNF445 ZNF512B ZNF532 ZNF581 ZNF626 ZNF662 ZNF668 ZNF71 ZNF710 ZNF853 ZP3
Column: 13148_2020_895_MOESM9_ESM.xlsx-Supplementary_Table_3A-Unnamed_4
Caption: annotated 1294 and 5886 genes in the hyper- and hypoacetylated regions, respectively (Supplementary Table **3**)  Additional file 9. Supplementary Table 3. a Genes in the vicinity of hyperacetylated regions using a ± 5 kb window. b Genes in the vicinity of hypoacetylated regions using a ± 5 kb window

Paper: PMC7362435
